Paper: PMC9947421
Gene lists read by software from the paper's tables and supplementary files (Rummagene). Names were converted to human gene symbols, whatever the organism studied; row order is not kept.

Column: mmc4.xlsx-Detroit_NLSmutant-Unnamed_1
Caption: Supplementary Table S4
Genes (230): ABCE1, ABLIM3, ACAD9, AHNAK, AIFM1, AJUBA, ALDH1A3, AMOT, AMOTL1, AMOTL2, AP3B1, ARCN1, ARHGAP45, ATAD3A, BCKDK, BCLAF1, BIRC2, CAD, CAPN1, CAV1, CCDC47, CCDC88A, CCT4, CGN, CIT, CLTC, COL16A1, COL18A1, COPA, COPB1, CPSF1, CPSF2, CPSF6, CPSF7, CPT1A, CTNNA1, CTNND1, CTTN, DDB1, DDX3X, DDX60, DHCR7, DLD, DLG5, DLST, DNAJC13, DYNC1H1, DYNLL1, DYNLL2, EIF3A, EIF3C, EIF3L, EPPK1, EZR, FASN, FAT1, FHL2, FIP1L1, FLNA, FUT1, GCN1, GOLGA2, GSN, HELZ2, HERC2, HNRNPH1, HNRNPK, HNRNPM, HOMER1, HOMER2, HOMER3, HSD17B12, HSD17B4, HSPA1A, HSPA2, HSPA8, HSPA9, HSPB1, HSPD1, HSPG2, HSPH1, IGF2BP2, IGF2BP3, ISG15, JCAD, KEAP1, KRT19, KRT8, LAMA5, LAMB3, LAMC2, LATS1, LGALS3BP, LIN7A, LIN7C, MAGI1, MARK1, MARK2, MARK3, MPDZ, MSH6, MYCBP2, MYO1A, MYO1B, MYO1C, NF1, NF2, NHERF2, NUDT21, NUMA1, OAS2, OSBPL8, P3H2, P4HA1, PALLD, PATJ, PDCD6, PDLIM7, PFKL, PFKP, PGAM5, PHGDH, PHLDB2, PKP2, PKP3, PLEC, PLOD3, POLR2A, PPFIA1, PPP1CA, PPP2R1A, PRKDC, PRPF8, PRRG4, PSMD3, PTPN14, RACK1, RAE1, RANBP2, RIF1, RNF213, RPL30, RPL4, RPL5, RPL6, RPL7, RPL7A, RPN1, RPN2, RPS13, RPS14, RPS15A, RPS16, RPS17, RPS18, RPS19, RPS2, RPS3, RPS3A, RPS4X, RPS8, RPS9, RPSA, RUVBL1, SEC61A1, SERPINH1, SF3B3, SLC25A1, SLC25A11, SLC25A12, SLC25A13, SLC25A3, SLC25A4, SLC25A5, SLC3A2, SLC7A5, SNRNP200, SNRPD2, SPTLC2, SRSF1, SSR4, STK3, TBC1D7, TECR, TGM2, THRAP3, TJP1, TJP2, TP53BP2, TP63, TRAPPC1, TRAPPC10, TRAPPC3, TRAPPC6B, TRAPPC9, TRIOBP, TRIP6, TSC1, TUBA1A, TUBA1B, TUBA4A, TUBA4B, TUBB, TUBB1, TUBB2A, TUBB3, TUBB4A, TUBB4B, TUBB6, TUBGCP2, TUBGCP3, U2AF2, UACA, UBR5, USP6NL, USP9X, VGLL1, VGLL4, VTA1, WWC1, WWC2, WWC3, WWTR1, YAP1, YWHAB, YWHAE, YWHAG, YWHAH, YWHAQ, YWHAZ

Column: mmc4.xlsx-Detroit_WT-Unnamed_1
Caption: Supplementary Table S4
Genes (420): ABCE1, ACAD9, ACIN1, ACTA2, ACTB, AHNAK, AIFM1, AJUBA, ALDH1A3, AMOT, AMOTL1, AMOTL2, AP3B1, AP3D1, AQR, ARCN1, ARHGAP45, ARHGEF40, ASCC3, ATAD3A, ATAD3B, ATP2A1, ATP2A2, ATP5F1C, BCLAF1, BIRC2, BUD31, CAD, CAPN1, CASZ1, CAV1, CCDC47, CCDC88A, CCT3, CCT6A, CD44, CDC42BPG, CDC5L, CDK1, CDK11A, COL18A1, COPA, COPB1, COPB2, COPE, COPG1, CPSF1, CPSF2, CPSF3, CPSF4, CPSF6, CPSF7, CPT1A, CSTF3, CTNNA1, CTNND1, DDB1, DDX17, DDX23, DDX3X, DDX46, DDX5, DDX60, DHCR7, DHX15, DLAT, DLG5, DLST, DNAJA1, DNAJA2, DNAJA3, DNAJB11, DNAJC13, DPM1, DYNC1H1, DYNLL1, EFTUD2, EIF3A, EIF3B, EIF3C, EIF3D, EIF3H, EIF3I, EIF3L, EIF3M, EIF4A3, ELP3, EMD, EPPK1, ERH, FAM120A, FARSA, FASN, FASTKD2, FAT1, FHL2, FIP1L1, FLNA, FN1, FNDC3B, FRYL, FUT1, FXR1, GCN1, GEMIN4, GOLGA2, GSN, H1-2, H1-5, H2AC1, H2BC1, H3-4, HACD3, HDAC1, HEATR1, HELZ2, HERC2, HNRNPC, HNRNPH1, HNRNPK, HNRNPL, HNRNPM, HNRNPU, HSD17B12, HSPA8, HSPB1, HSPD1, HSPG2, HSPH1, IGF2BP2, IGF2BP3, IK, IMMT, IPO4, IPO9, ITGB4, JUNB, KEAP1, KNTC1, KPNA2, KRT18, KRT19, KRT8, LAMA5, LAMB3, LAMC2, LATS1, LGALS3BP, LIN7A, LIN7C, LPCAT1, LUC7L2, LUC7L3, MACROH2A1, MAGI1, MAGOHB, MARK3, MARS1, MATR3, MCM7, MDN1, MICOS13, MMS19, MPDZ, MSH6, MTCL1, MYBBP1A, MYCBP2, MYH10, MYH11, MYH9, MYL12A, MYL6, MYO1A, MYO1B, MYO1C, MYO1D, MYO9B, NAT10, NDUFA9, NF1, NF2, NME7, NOP58, NPM1, NUCLEOLIN, NUDT21, NUMA1, NUP155, NUP205, NUP93, OCIAD2, OSBPL8, OXA1L, P2RX4, P3H2, P4HA1, P4HA2, P4HB, PALLD, PARP1, PATJ, PDCD6, PDLIM7, PFKL, PFKP, PGAM5, PHGDH, PHLDB2, PI4KA, PKP2, PKP3, PLEC, PLRG1, PNN, POLB, POLG, POLR2A, POLR2B, PPIG, PPP1CA, PPP2R1A, PRKDC, PRP4K, PRPF19, PRPF6, PRPF8, PRRG4, PSMD3, PTPN14, RACK1, RAE1, RANBP2, RBBP6, RBM14, RBM25, RBM39, RBMX, RCN2, RFC1, RFC2, RFC3, RFC4, RFC5, RICTOR, RIF1, RNF213, RPL10A, RPL11, RPL12, RPL14, RPL15, RPL17, RPL18, RPL18A, RPL19, RPL23A, RPL26L1, RPL27, RPL27A, RPL28, RPL3, RPL30, RPL31, RPL32, RPL35A, RPL36, RPL38, RPL4, RPL5, RPL6, RPL7, RPL7A, RPL8, RPL9, RPLP0, RPLP2, RPN1, RPN2, RPS10, RPS12, RPS13, RPS14, RPS15A, RPS16, RPS17, RPS18, RPS19, RPS2, RPS20, RPS21, RPS24, RPS25, RPS3, RPS3A, RPS4X, RPS5, RPS6KA4, RPS7, RPS8, RPS9, RPSA, RUVBL1, SAP18, SART1, SEC16A, SEC61A1, SERBP1, SERPINH1, SF3A3, SF3B1, SF3B2, SF3B3, SF3B6, SFXN3, SLC25A1, SLC25A10, SLC25A11, SLC25A12, SLC25A13, SLC25A22, SLC25A3, SLC25A4, SLC25A5, SLC25A6, SLC3A2, SLC7A5, SMARCA1, SMU1, SNRNP200, SNRNP40, SNRNP70, SNRPB, SNRPD2, SON, SPTLC2, SRRM1, SRRM2, SRSF1, SRSF10, SRSF3, SRSF4, SRSF7, SRSF9, SSBP1, SSR4, SSRP1, STAU1, STK3, STT3A, SUCLG1, SUPT16H, TCP1, TEAD1, TECR, THOC1, THOC2, THOC5, THOC6, THRAP3, TIMM50, TJP1, TJP2, TMEM33, TOMM22, TP53, TP63, TRA2B, TRAPPC3, TRIM3, TRIP6, TRMT2A, TRRAP, TUBA1A, TUBA1B, TUBA1C, TUBA4A, TUBA4B, TUBB, TUBB1, TUBB2A, TUBB3, TUBB4A, TUBB4B, TUBB6, TUBG1, TUBGCP2, TUBGCP3, TUBGCP4, TUBGCP5, TUBGCP6, TUFM, U2AF2, UBR4, UBR5, UGGT1, UNC45A, USP34, USP39, USP6NL, USP9X, VGLL1, VGLL4, VIRMA, WDR33, WWC1, WWC2, WWC3, WWTR1, XPO1, XPOT, XRCC5, XRCC6, YAP1, YME1L1, YWHAE, YWHAH, YWHAQ, YWHAZ, ZC3H13

Column: mmc4.xlsx-HEK293T_NLSmutant-Unnamed_1
Caption: Supplementary Table S4
Genes (57): AIFM1, AMOT, AMOTL1, ATAD3A, BIRC2, CAD, CLTC, DLAT, DLD, DLST, DYNC1H1, DYNLL1, FASN, FBXO45, FUT1, GCN1, HERC2, HSPA2, HSPA4, HSPA4L, HSPA8, HSPA9, HSPH1, IRF2BP1, KIF7, LZTR1, MDN1, MPDZ, MYCBP2, NUP205, NUP210, OGDH, PATJ, PDHA1, PDHB, PGAM5, PRKDC, PSMD3, PTPN13, RACK1, RAE1, RANBP2, SLC25A11, SLC25A3, SLC25A4, SLC25A5, SSBP1, TANK, TBK1, TUBB1, TUBB4A, UBR1, USP9X, VGLL4, VIM, YAP1, YWHAE

Column: mmc4.xlsx-HEK293T_WT-Unnamed_1
Caption: Supplementary Table S4
Genes (185): AIFM1, AMOT, AMOTL1, APTX, ASCC3, ATAD3A, CAD, CASZ1, CHD3, CHD4, CHD7, COPA, CTBP1, DDB1, DDX17, DDX3X, DLAT, DLST, DPM1, DYNC1H1, DYNLL1, EIF3A, EIF3B, EIF3C, EIF3D, EIF3E, EIF3F, EIF3H, EIF3I, EIF3L, EIF3M, EIF4A3, EMD, ERH, FASN, FUT1, GCN1, H1-2, H2AC1, H2BC1, H2BC4, H3-4, H4C1, HADHA, HDAC1, HDAC2, HERC2, HNRNPL, HNRNPM, HOXA13, HSPA2, HSPA8, IMPDH2, IRF2BP1, IRF2BPL, KDM1A, KLHL26, LAS1L, LIG3, MATR3, MCM7, MDN1, MPDZ, MSH2, MSH6, MTA1, MTA2, MYBBP1A, MYCBP2, MYH10, NAP1L1, NOP58, NPM1, NUCLEOLIN, NUMA1, NUP205, PARP1, PATJ, PDCD4, PDHA1, PDHB, PELP1, PGAM5, PHF14, PNKP, POLB, POLE, POLG, POLG2, POLR2A, PRKDC, PSMD3, PTPN13, RACK1, RBBP4, RBM14, RBMX, RCOR1, RFC1, RFC2, RFC3, RFC4, RFC5, RIF1, RPA1, RPL10A, RPL11, RPL12, RPL14, RPL15, RPL18, RPL19, RPL26L1, RPL27A, RPL30, RPL32, RPL5, RPL6, RPL7, RPL7A, RPLP0, RPS15A, RPS16, RPS17, RPS18, RPS19, RPS2, RPS20, RPS21, RPS24, RPS25, RPS3, RPS3A, RPS4X, RPS8, RPS9, RSF1, SAP18, SF3B1, SLC25A11, SLC25A13, SLC25A3, SLC25A4, SLC25A5, SMARCA1, SMARCA5, SMARCAL1, SNRPB, SRSF1, SRSF3, SRSF4, SRSF7, SRSF9, SSBP1, SSRP1, SUPT16H, TBK1, TCF20, TEAD1, TECR, TEX10, THOC2, THRAP3, TIMM50, TJP1, TOP1, TOP3A, TP53, TRIM3, TUBA1A, TUBA1B, TUBB, TUBB1, TUBB2A, TUBB4A, UBR5, USP9X, VGLL4, VIRMA, WDR18, WWTR1, XRCC1, XRCC5, XRCC6, YAP1
